Source: Rummagene, which extracts columns of genes from supplementary tables. Genes are given as human symbols even where the study used another organism, and not in the table's order.

Genes (856): A2ML1, AACS, AADACL2, ABCA12, ABCA4, ABHD12B, ABTB3, ACAD9, ACER1, ACP7, ACSBG1, ACSM6, ACVR1B, ACVR2A, ADAT3, ADGRF4, ADORA2B, ADRB2, ADTRP, AHNAK2, AJUBA, AK7, ALDH3A2, ALDH3B2, ALOX12, ALOX12B, ALOX15B, ALOXE3, ALS2CL, ALX4, AMMECR1, ANKFN1, ANKK1, ANKRD22, ANKRD35, ANO9, ANXA8, ANXA8L1, ANXA9, AP1M2, APCDD1, APELA, AQP3, AQP5, ARAP2, ARG1, ARHGAP40, ARHGEF19, ARHGEF35, ARHGEF4, ARHGEF5, ARL4A, ARSF, ASCL2, ASIP, ASPHD2, ASTL, ATG9B, ATP10B, ATP12A, ATP13A5, ATP2C2, ATP6V0A4, ATP6V1B1, ATP6V1C2, ATP7A, AVPI1, AWAT2, B3GNT4, B4GALNT3, BAIAP2, BARD1, BARX2, BBOX1, BCL11A, BCL11B, BCL2L10, BEST2, BICD2, BICDL1, BICDL2, BLMH, BMP7, BNC1, BNIPL, BPIFC, BSPRY, BTBD16, C10orf95, C15orf62, C19orf33, C1QTNF12, C1QTNF9B, C1orf116, C1orf210, C1orf74, C2CD4D, C3orf52, C5orf46, C6orf132, C6orf15, CA12, CA13, CA6, CALML3, CALML5, CAMSAP3, CAPN12, CAPNS2, CARD14, CARD18, CASP14, CASZ1, CBLC, CCDC120, CCL27, CCN6, CD164L2, CD1A, CD1E, CD207, CD44, CDC42BPG, CDCA4, CDCP1, CDH1, CDH3, CDHR1, CDS1, CDSN, CDX4, CEBPA, CELSR1, CELSR2, CENPP, CERS3, CES4A, CES5A, CGB7, CGN, CHD9NB, CHMP4C, CHP2, CHRNA9, CIART, CITED4, CLCA2, CLDN1, CLDN16, CLDN23, CLDN4, CLDN8, CLEC2A, CLIC3, CLTB, CMA1, CMKLR2, CNFN, CNGA1, CNTNAP3C, COL17A1, COL6A5, COL7A1, CPA4, CRB3, CRCT1, CRYBG1, CRYBG2, CST6, CTAGE15, CTNNBIP1, CTSK, CTSV, CWH43, CXADR, CXCL14, CYP26B1, CYP27C1, CYP2W1, CYP39A1, CYP3A5, CYP4F12, CYP4F22, CYP4F8, CYSRT1, DACT2, DAPL1, DAPP1, DCD, DCST1, DCST2, DCT, DEFB1, DEGS1, DEGS2, DENND2C, DGAT2, DGAT2L6, DGKA, DHCR7, DLK2, DLX3, DLX4, DLX5, DMKN, DNASE1L2, DNMBP, DQX1, DSC1, DSC3, DSG1, DSG3, DSG4, DSP, DUOX1, DUOXA1, DUSP14, DUSP7, EDAR, EDARADD, EDDM13, EDN2, EEF2K, EFNA1, EFNA3, EFNA4, EFNA5, EGFR, EGLN3, EGR3, ELF5, ELL3, ELMO3, ELMOD1, ELOVL1, ELOVL3, ELOVL4, ELOVL6, ELOVL7, EN1, ENDOU, EPHA1, EPHB3, EPHB6, EPHX3, EPN3, EPPK1, EPS8L1, ERBB2, ERBB3, EREG, ESPN, ESRP1, ESRP2, ESYT3, ETS2, ETV3, ETV7, EVPL, EVPLL, EXPH5, F2RL1, FAAH2, FADS6, FAM110A, FAM180B, FAM25A, FAM25C, FANCE, FAT2, FBXO27, FBXW7, FCER1A, FCHO1, FERMT1, FETUB, FGF11, FGF22, FGFBP1, FGFR3, FHDC1, FHIP1A, FLG, FLG2, FOS, FOSB, FOXI1, FOXN1, FOXQ1, FRMPD1, FRRS1, FXYD3, FZD10, GABRP, GAL3ST4, GAN, GATA3, GCSAM, GDPD2, GGT6, GJA1, GJB3, GJB4, GJB5, GJB6, GLB1L3, GLTP, GM2A, GNA15, GP1BA, GPC2, GPLD1, GPNMB, GPR12, GPR157, GPR87, GPRC5D, GPRIN2, GRB7, GRHL1, GRHL2, GRHL3, GRIP1, GRTP1, GRXCR2, GSDMA, GSDMC, GSTA3, GSTO2, HAL, HELT, HEPHL1, HES1, HES2, HES5, HLA-DQB2, HMGCR, HOPX, HOXA9, HOXB1, HOXC11, HOXC12, HOXC13, HR, HS3ST6, HSD11B2, IDE, IFFO2, IFNLR1, IGFL2, IGFL3, IGFL4, IGSF3, IGSF9, IL17RE, IL18, IL20, IL20RA, IL20RB, IL22RA1, IL22RA2, IL31RA, IL34, IL36B, IL36G, IL36R, IL36RN, IL37, IL38, IMPA2, INAVA, INKA1, IPPK, IQANK1, IRF6, IRX1, IRX2, IRX3, IRX4, IRX5, IRX6, ITGB4, ITPR3, ITPRID1, IVL, JAG2, JUP, KCNJ18, KCNK5, KCNK6, KCNK7, KCNN4, KCTD1, KCTD11, KDF1, KLC3, KLF4, KLF5, KLF8, KLK10, KLK11, KLK14, KLK5, KLK7, KLK8, KLK9, KLRF2, KLRG2, KPLCE, KPRP, KREMEN2, KRT1, KRT10, KRT12, KRT14, KRT15, KRT16, KRT17, KRT2, KRT23, KRT27, KRT31, KRT32, KRT34, KRT35, KRT36, KRT39, KRT40, KRT5, KRT6B, KRT71, KRT72, KRT73, KRT74, KRT75, KRT76, KRT77, KRT78, KRT79, KRT80, KRT81, KRT85, KRT86, KRT9, KRTAP3-2, KRTAP5-10, KRTAP5-8, KRTDAP, KY, LAD1, LAMA3, LAMB3, LAMB4, LAMC2, LARGE2, LCE1A, LCE1B, LCE1C, LCE1D, LCE1E, LCE1F, LCE2A, LCE2B, LCE2C, LCE2D, LCE3D, LCE3E, LCE4A, LCE5A, LCE6A, LDAF1, LFNG, LGALS7, LGALS7B, LGALSL, LHFPL7, LIPK, LIPM, LIPN, LMO1, LMX1B, LOC102723971, LONRF1, LORICRIN, LRATD1, LRIG3, LRIT2, LRP4, LRRC15, LRRC8E, LTB4R, LTB4R2, LY6D, LY6G6C, LY6G6D, LYPD3, LYPD5, LYPD6B, MAB21L3, MAB21L4, MAF, MAFB, MAL2, MAP3K1, MAPK13, MATN4, MELTF, METRNL, MFSD2A, MGME1, MIPEP, MLANA, MMP27, MMP7, MNMIP1, MPIG6B, MPP7, MPZL3, MREG, MRGPRX2, MROH6, MST1R, MSX2, MT4, MUC15, MUCL1, MYC, MYCL, MYEOV, MYH14, MYO5B, N4BP3, NBEAL2, NCCRP1, NDFIP2, NECTIN1, NECTIN4, NEU2, NHSL1, NHSL3, NIPAL1, NIPAL4, NKPD1, NKX1-2, NLRP10, NMNAT3, NMU, NOD2, NOTUM, NPAS1, NPY4R, NPY4R2, NR1D1, NRARP, NSG1, NTF4, NXPH4, OBP2A, OBP2B, OCA2, OCLN, OLFM2, OR10A6, OR2A7, OR7A5, OR7C1, ORAI1, OTOP1, OTUB2, OTX1, OVCH2, OVOL1, OVOL2, OXGR1, P2RY4, PADI3, PAEP, PARD3, PARD6G, PAX3, PDCD4, PDK1, PDZK1IP1, PERP, PGAP2, PGLYRP3, PGLYRP4, PHLDB3, PIK3C2G, PKP1, PKP3, PLA2G2F, PLA2G3, PLA2G4B, PLA2G4D, PLA2G4E, PLA2G4F, PLCH2, PLD1, PLEK2, PLEKHG5, PLEKHN1, PLPP2, PM20D1, PMAIP1, PMEL, PNLIPRP3, PNPLA1, PNPLA3, PNPLA5, POF1B, POU2F3, POU3F1, PPFIA3, PPL, PPP1R13L, PPP1R14C, PRB2, PRODH, PROM2, PRR9, PRRG2, PRRG4, PRSS8, PSAPL1, PSG4, PSORS1C1, PSORS1C2, PTGES, PTGS1, PTK6, PTPN13, PTPN3, PTPRF, PYCARD, PYDC1, RAB25, RAB27B, RAB38, RAB3D, RAB40C, RAB7B, RAET1E, RAPGEFL1, RARG, RASAL1, RASGEF1B, RASSF10, RBBP8NL, RDH12, RDH13, REEP4, RHBDL2, RHBG, RHOD, RHOV, RIN1, RIPK4, RNASE7, RNF222, RNF225, RNF227, RNF39, RNF43, RORA, RP1L1, RPS6KB2, RPTN, RTN4RL1, S100A14, S100A3, S100A7, SACK1B, SACK1C, SACK1F, SACK1G, SACK1H, SAPCD1, SAPCD2, SBSN, SCEL, SCGB1D2, SCGB2A2, SCNN1B, SCNN1G, SDC1, SDCBP2, SDR16C5, SDR42E1, SDR9C7, SEC14L6, SEMA3F, SERHL2, SERPINA12, SERPINA9, SERPINB12, SERPINB2, SERPINB5, SERPINB7, SERPINB8, SFN, SFRP1, SGPP2, SH2D3A, SH3BP1, SH3BP2, SH3RF2, SIK1, SLC10A6, SLC12A2, SLC15A1, SLC16A10, SLC24A5, SLC28A3, SLC2A1, SLC35F2, SLC37A2, SLC39A2, SLC44A5, SLC45A2, SLC46A2, SLC47A2, SLC52A1, SLC5A1, SLC61A1, SLC6A14, SLC6A2, SLC6A9, SLURP1, SLURP2, SMPDL3A, SOSTDC1, SOWAHC, SOX15, SOX21, SP5, SP6, SP8, SPINK5, SPINT1, SPPL3, SPRR1B, SPRR2B, SPRR2D, SPRR2E, SPRR2G, SPRR4, SPRR5, SPTBN2, SPTLC3, SPTSSB, SQLE, SRD5A1, SRY, ST14, STAC2, STAP2, STARD5, STX19, SULT1E1, SULT2B1, SYT8, SYTL1, TACSTD2, TAS1R2, TCHH, TEC, TENT5B, TET3, TFAP2A, TFAP2B, TFAP2C, TFCP2L1, TGFA, TGM5, THBD, THEM5, TINCR, TLCD1, TLCD3A, TMEM134, TMEM154, TMEM184A, TMEM213, TMEM254, TMEM40, TMEM45A, TMEM45B, TMEM79, TMEM86A, TMPRSS11F, TMPRSS13, TMPRSS7, TNFRSF18, TNFRSF19, TNN, TNS4, TOP6BL, TP53AIP1, TP63, TP73, TPPP3, TPRG1, TREX2, TRIM29, TRIM35, TRIM7, TRPM1, TRPV3, TRPV4, TRPV6, TTC22, TTC39B, TTC39C, TUFT1, TULP1, TYR, TYRP1, UCN2, UGT1A6, UGT3A2, UNC93A, UPK1A, USH1G, VANGL2, VAV3, VDR, VSIG10L, VSIG10L2, VSIG8, VWA2, WDFY2, WEE1, WFDC10B, WFDC12, WFDC3, WFDC5, WNT10A, WNT16, WNT3, WNT3A, WNT4, WNT7B, XCR1, XG, XKRX, YOD1, ZBTB7B, ZBTB7C, ZC3H12A, ZNF273, ZNF385A, ZNF440, ZNF57, ZNF750, ZSCAN4
Column: 41419_2026_9192_MOESM10_ESM.xlsx-top_abundant_skin_marker_mRNAs-ENSGID

Genes (849): A2ML1, AACS, AADACL2, ABCA12, ABCA4, ABHD12B, ABTB3, ACAD9, ACER1, ACP7, ACSBG1, ACSM6, ACVR1B, ACVR2A, ADAT3, ADGRF4, ADORA2B, ADRB2, ADTRP, AHNAK2, AJUBA, AK7, ALDH3A2, ALDH3B2, ALOX12, ALOX12B, ALOX15B, ALOXE3, ALS2CL, ALX4, AMMECR1, ANKFN1, ANKK1, ANKRD22, ANKRD35, ANO9, ANXA8, ANXA8L1, ANXA9, AP1M2, APCDD1, APELA, AQP3, AQP5, ARAP2, ARG1, ARHGAP40, ARHGEF19, ARHGEF35, ARHGEF4, ARHGEF5, ARL4A, ARSF, ASCL2, ASIP, ASPHD2, ASPRV1, ASTL, ATG9B, ATP10B, ATP12A, ATP13A5, ATP2C2, ATP6V0A4, ATP6V1B1, ATP6V1C2, ATP7A, AVPI1, AWAT2, B3GNT4, B4GALNT3, BAIAP2, BARD1, BARX2, BBOX1, BCL11A, BCL11B, BCL2L10, BEST2, BICD2, BICDL1, BICDL2, BLMH, BMP7, BNC1, BNIPL, BPIFC, BSPRY, BTBD16, C10orf95, C15orf62, C19orf33, C1QTNF12, C1QTNF9B, C1orf116, C1orf210, C1orf74, C2CD4D, C3orf52, C5orf46, C6orf132, C6orf15, CA12, CA13, CA6, CALML3, CALML5, CAMSAP3, CAPN12, CAPNS2, CARD14, CARD18, CASP14, CASZ1, CBLC, CCDC120, CCL27, CCN6, CD164L2, CD1A, CD1E, CD207, CD44, CDC42BPG, CDCA4, CDCP1, CDH1, CDH3, CDHR1, CDS1, CDSN, CDX4, CEBPA, CELSR1, CELSR2, CENPP, CERS3, CES4A, CES5A, CGB7, CGN, CHMP4C, CHP2, CHRNA9, CIART, CITED4, CLCA2, CLDN1, CLDN16, CLDN23, CLDN4, CLDN8, CLEC2A, CLIC3, CLTB, CMA1, CMKLR2, CNFN, CNGA1, COL17A1, COL6A5, COL7A1, CPA4, CRB3, CRCT1, CRYBG2, CST6, CTAGE15, CTNNBIP1, CTSK, CTSV, CWH43, CXADR, CXCL14, CYP26B1, CYP27C1, CYP2W1, CYP39A1, CYP3A5, CYP4F12, CYP4F22, CYP4F8, CYSRT1, DACT2, DAPL1, DAPP1, DCD, DCST1, DCST2, DCT, DEFB1, DEGS1, DEGS2, DENND2C, DGAT2, DGAT2L6, DGKA, DHCR7, DLK2, DLX3, DLX4, DLX5, DMKN, DNASE1L2, DNMBP, DQX1, DSC1, DSC3, DSG1, DSG3, DSG4, DSP, DUOX1, DUOXA1, DUSP14, DUSP7, EDAR, EDARADD, EDN2, EEF2K, EFNA1, EFNA3, EFNA4, EFNA5, EGFR, EGLN3, EGR3, ELF5, ELL3, ELMO3, ELMOD1, ELOVL1, ELOVL3, ELOVL4, ELOVL6, ELOVL7, EN1, ENDOU, EPHA1, EPHB3, EPHB6, EPHX3, EPN3, EPPK1, EPS8L1, ERBB2, ERBB3, EREG, ESPN, ESRP1, ESRP2, ESYT3, ETS2, ETV3, ETV7, EVPL, EVPLL, EXPH5, F2RL1, FAAH2, FADS6, FAM110A, FAM180B, FAM25A, FAM25C, FANCE, FAT2, FBXO27, FBXW7, FCER1A, FCHO1, FERMT1, FETUB, FGF11, FGF22, FGFBP1, FGFR3, FHDC1, FHIP1A, FLG, FLG2, FOS, FOSB, FOXI1, FOXN1, FOXQ1, FRMPD1, FRRS1, FXYD3, FZD10, GABRP, GAL3ST4, GAN, GATA3, GCSAM, GDPD2, GGT6, GJA1, GJB3, GJB4, GJB5, GJB6, GLB1L3, GLTP, GM2A, GNA15, GP1BA, GPC2, GPLD1, GPNMB, GPR12, GPR157, GPR87, GPRC5D, GPRIN2, GRB7, GRHL1, GRHL2, GRHL3, GRIP1, GRTP1, GRXCR2, GSDMA, GSDMC, GSTA3, GSTO2, HAL, HELT, HEPHL1, HES1, HES2, HES5, HLA-DQB2, HMGCR, HOPX, HOXA9, HOXB1, HOXC11, HOXC12, HOXC13, HR, HS3ST6, HSD11B2, IDE, IFFO2, IFNLR1, IGFL2, IGFL3, IGFL4, IGSF3, IGSF9, IL17RE, IL18, IL20, IL20RA, IL20RB, IL22RA1, IL22RA2, IL31RA, IL34, IL36B, IL36G, IL36R, IL36RN, IL37, IL38, IMPA2, INAVA, INKA1, IPPK, IQANK1, IRF6, IRX1, IRX2, IRX3, IRX4, IRX5, IRX6, ITGB4, ITPR3, ITPRID1, IVL, JAG2, JUP, KCNJ18, KCNK5, KCNK6, KCNK7, KCNN4, KCTD1, KCTD11, KDF1, KLC3, KLF4, KLF5, KLF8, KLK10, KLK11, KLK14, KLK5, KLK7, KLK8, KLK9, KLRF2, KLRG2, KPLCE, KPRP, KREMEN2, KRT1, KRT10, KRT12, KRT14, KRT15, KRT16, KRT17, KRT2, KRT23, KRT27, KRT31, KRT32, KRT34, KRT35, KRT36, KRT39, KRT40, KRT5, KRT6B, KRT71, KRT72, KRT73, KRT74, KRT75, KRT76, KRT77, KRT78, KRT79, KRT80, KRT81, KRT85, KRT86, KRT9, KRTAP3-2, KRTAP5-10, KRTAP5-8, KRTDAP, KY, LAD1, LAMA3, LAMB3, LAMB4, LAMC2, LARGE2, LCE1A, LCE1B, LCE1C, LCE1D, LCE1E, LCE1F, LCE2A, LCE2B, LCE2C, LCE2D, LCE3D, LCE3E, LCE4A, LCE5A, LCE6A, LDAF1, LFNG, LGALS7, LGALS7B, LGALSL, LHFPL7, LIPK, LIPM, LIPN, LMO1, LMX1B, LONRF1, LRATD1, LRIG3, LRIT2, LRP4, LRRC15, LRRC8E, LTB4R, LTB4R2, LY6D, LY6G6C, LY6G6D, LYNX1, LYPD3, LYPD5, LYPD6B, MAB21L3, MAB21L4, MAF, MAFB, MAL2, MAP3K1, MAPK13, MATN4, MELTF, METRNL, MFSD2A, MGME1, MIPEP, MLANA, MMP27, MMP7, MNMIP1, MPIG6B, MPP7, MPZL3, MREG, MRGPRX2, MROH6, MST1R, MSX2, MT4, MUC15, MUCL1, MYC, MYCL, MYEOV, MYH14, MYO5B, N4BP3, NBEAL2, NCCRP1, NDFIP2, NECTIN1, NECTIN4, NEU2, NHSL1, NHSL3, NIPAL1, NIPAL4, NKPD1, NKX1-2, NLRP10, NMNAT3, NMU, NOD2, NOTUM, NPAS1, NPY4R, NPY4R2, NR1D1, NRARP, NSG1, NTF4, NXPH4, OBP2A, OBP2B, OCA2, OCLN, OLFM2, OR10A6, OR2A7, OR7A5, OR7C1, ORAI1, OTOP1, OTUB2, OTX1, OVCH2, OVOL1, OVOL2, OXGR1, P2RY4, PADI3, PAEP, PAK6, PARD3, PARD6G, PAX3, PDCD4, PDK1, PDZK1IP1, PERP, PGAP2, PGLYRP3, PGLYRP4, PHLDB3, PIK3C2G, PKP1, PKP3, PLA2G2F, PLA2G3, PLA2G4B, PLA2G4D, PLA2G4E, PLA2G4F, PLCH2, PLD1, PLEK2, PLEKHG5, PLEKHN1, PLPP2, PM20D1, PMAIP1, PMEL, PNLIPRP3, PNPLA1, PNPLA3, PNPLA5, POF1B, POU2F3, POU3F1, PPFIA3, PPL, PPP1R13L, PPP1R14C, PRB2, PRODH, PROM2, PRR9, PRRG2, PRRG4, PRSS8, PSAPL1, PSG4, PSORS1C1, PSORS1C2, PTGES, PTGS1, PTK6, PTPN13, PTPN3, PTPRF, PYCARD, PYDC1, RAB25, RAB27B, RAB38, RAB3D, RAB40C, RAB7B, RAET1E, RAPGEFL1, RARG, RASAL1, RASGEF1B, RASSF10, RBBP8NL, RDH12, RDH13, REEP4, RHBDL2, RHBG, RHOD, RHOV, RIN1, RIPK4, RNASE7, RNF222, RNF225, RNF39, RNF43, RORA, RP1L1, RPS6KB2, RPTN, RTN4RL1, S100A14, S100A3, S100A7, SACK1B, SACK1C, SACK1F, SACK1G, SACK1H, SAPCD1, SAPCD2, SBSN, SCEL, SCGB1D2, SCGB2A2, SCNN1B, SCNN1G, SDC1, SDCBP2, SDR16C5, SDR42E1, SDR9C7, SEC14L6, SEMA3F, SERHL2, SERPINA12, SERPINA9, SERPINB12, SERPINB2, SERPINB5, SERPINB7, SERPINB8, SFN, SFRP1, SGPP2, SH2D3A, SH3BP1, SH3BP2, SH3RF2, SIK1, SLC10A6, SLC12A2, SLC15A1, SLC16A10, SLC24A5, SLC28A3, SLC2A1, SLC35F2, SLC37A2, SLC39A2, SLC44A5, SLC45A2, SLC46A2, SLC47A2, SLC52A1, SLC5A1, SLC61A1, SLC6A14, SLC6A2, SLC6A9, SLURP1, SMPDL3A, SOSTDC1, SOWAHC, SOX15, SOX21, SP5, SP6, SP8, SPINK5, SPINT1, SPPL3, SPRR1B, SPRR2B, SPRR2D, SPRR2E, SPRR2G, SPRR4, SPTBN2, SPTLC3, SPTSSB, SQLE, SRD5A1, SRY, ST14, STAC2, STAP2, STARD5, STX19, SULT1E1, SULT2B1, SYT8, SYTL1, TACSTD2, TAS1R2, TCHH, TEC, TENT5B, TET3, TFAP2A, TFAP2B, TFAP2C, TFCP2L1, TGFA, TGM5, THBD, THEM5, TINCR, TLCD1, TLCD3A, TMEM134, TMEM154, TMEM184A, TMEM213, TMEM254, TMEM40, TMEM45A, TMEM45B, TMEM79, TMEM86A, TMPRSS11F, TMPRSS13, TMPRSS7, TNFRSF18, TNFRSF19, TNN, TNS4, TOP6BL, TP53AIP1, TP63, TP73, TPPP3, TPRG1, TREX2, TRIM29, TRIM35, TRIM7, TRPM1, TRPV3, TRPV4, TRPV6, TTC22, TTC39B, TTC39C, TUFT1, TULP1, TYR, TYRP1, UCN2, UGT1A6, UGT3A2, UNC93A, UPK1A, USH1G, VANGL2, VAV3, VDR, VSIG10L, VSIG8, VWA2, WDFY2, WEE1, WFDC10B, WFDC12, WFDC3, WFDC5, WNT10A, WNT16, WNT3, WNT3A, WNT4, WNT7B, XCR1, XG, XKRX, YOD1, ZBTB7B, ZBTB7C, ZC3H12A, ZNF273, ZNF385A, ZNF440, ZNF57, ZNF750, ZSCAN4
Column: 41419_2026_9192_MOESM10_ESM.xlsx-top_abundant_skin_marker_mRNAs-Gene_Symbol

Genes (81): ADGRL2, ANO4, ASPM, BLNK, CARS1, CDC34, CDH3, CELSR2, CERCAM, CHMP4C, CMTM3, CRISPLD2, DDHD1, DIRAS3, DUSP10, EDEM1, EGR2, FBXO42, GCNT4, GTF2F2, HGSNAT, HIF1AN, HMGCR, HOMER3, IL4R, ITGB8, JMJD1C, JUNB, KCTD9, KIFC3, KRT13, KRT4, KRTAP6-3, LAYN, LDOC1, LPP, LRP11, LTB, MAP2K3, MARCHF7, MCUB, MME, MT1X, NAV1, NAV2, OR8S1, PAGE3, PIP5K1A, PLBD2, PLEKHA2, PLEKHG1, POPDC3, PRB4, PSMC2, RARRES1, RMND5A, RRM1, SACK1D, SASH1, SBSN, SEC14L2, SORL1, SPAG1, SSPN, ST6GALNAC2, STAM, STK17A, STYXL1, SVIP, TAS2R20, THBD, THRB, TMEM107, TNNT2, TP53INP2, TSPAN17, UBR1, UPK1A, ZBED2, ZCCHC9, ZNF460
Column: 41419_2026_9192_MOESM14_ESM.xlsx-Top_Genes-List_of_top_100_differentially_expressed_genes_in_TEDAR_depleted_skin_equivalent_tissues_FCH_1_5_q_0_1

Genes (291): ABCF2, ACADVL, ACBD3, ACOT9, ACP1, ACSL3, ACSS2, ACTR1B, ACTR3B, ADSS2, AFDN, AGL, AKR7A2, ALDH3A2, ALDH9A1, ALOX15B, ANXA7, AP2M1, API5, ARPC1B, ARPC5, ARPC5L, ASNS, ASS1, ATG3, ATG7, ATP6V1B1, ATP6V1C1, ATP6V1H, ATXN2L, BPNT1, BZW2, C1QBP, CALU, CAMK2D, CAPRIN1, CARD18, CDC42, CDK11B, CDV3, CIAPIN1, CMAS, COPE, COPS3, COPS4, COPZ1, CORO1B, CPA4, CRKL, CRMP1, CROCC, CSDE1, CSRP1, CTSC, CTSV, CUL2, CUL3, CUL4A, CUL4B, CYB5R2, CYCS, CYRIB, DBN1, DEK, DENR, DES, DFFA, DHCR24, DIAPH1, DLAT, DLGAP4, DNAJB11, DNM3, DNPEP, DYNC1LI2, EHD2, EIF1B, EIF3M, EIF4B, ELOVL1, EML2, EML4, ENDOD1, EPS8L1, ERAP1, ERP44, ESD, ETFA, FAM120A, FBXO2, FKBP5, FUS, GALK1, GET3, GGH, GIPC1, GLS, GNB1, GNPDA1, GNS, GOLGA2, GRHPR, GSDME, GSS, GTF2F1, HARS2, HBA2, HDAC2, HLA-A, HLA-B, HLA-C, HMGA1, HMOX1, HMOX2, HNRNPH2, HP1BP3, HPRT1, HSPBP1, IARS2, IDH2, IPO4, IST1, KLC1, KPNA4, KRT23, KYAT3, LAMP1, LAP3, LCE1B, LCE2A, LCE2B, LCE2C, LCE2D, LCE3A, LCE3D, LCE4A, LDHAL6A, LDHC, LRRC59, LRRFIP2, LUC7L, LUC7L2, MAP2, MAP2K1, MAP2K2, MAP2K3, MAPK1, MAPK3, MAT2A, MAT2B, MICALL1, MMUT, MPST, MRE11, MTAP, MVD, MVK, MYDGF, MYOF, NAA16, NAA25, NAE1, NANS, NAP1L4, NAPA, NAPRT, NASP, NDRG2, NDUFS1, NHERF1, NHSL2, NIT2, NLN, NRDC, NSDHL, NUCKS1, NUP205, NUP93, OAT, OSBP, OSTF1, PABPN1, PAFAH1B3, PAK1, PAWR, PBDC1, PDCD10, PDCD4, PDHA1, PDXK, PFKFB2, PGRMC2, PKLR, PLA2G4B, PLAA, PLCB3, PLCD1, POR, PPA2, PPME1, PPP1CC, PPP3CA, PPP4R1, PRKAR2A, PRMT8, PRPSAP2, PSAP, PSMA8, PSMD12, PSMD5, PSMD9, PTBP3, PTPA, RAB3GAP1, RAB3GAP2, RAB5B, RABGAP1, RAD23A, RALY, RAP1GDS1, RBP1, RO60, ROCK1, RPLP1, RPRD1B, S100A2, S100A7, SAE1, SCEL, SCFD1, SCRN1, SEC61B, SEPTIN6, SERPINB12, SERPINB13, SERPINB6, SERPINH1, SETX, SH3BP1, SH3GL1, SH3GLB2, SH3PXD2A, SH3PXD2B, SLC7A5, SMARCC2, SMS, SNX5, SNX6, SQOR, SQSTM1, SRP54, SRSF2, SSRP1, STAT1, STK10, STK24, STK26, STRN, STT3A, SUCLA2, SUCLG1, SUCLG2, SYPL1, TARDBP, TAX1BP3, TBCA, TCERG1, TKFC, TLN2, TMEM43, TPP2, UBA3, UBAP2L, UBE2V2, UBE2Z, UBQLN1, UBQLN2, UBXN1, UFD1, UQCRC1, UQCRC2, UROD, USP10, WDR44, WDR77, XDH, XPNPEP1, XPO7, YKT6, ZC3H18, ZRANB2
Column: 41419_2026_9192_MOESM16_ESM.xlsx-Sheet1-Mass_spectrometry_MS_analysis_in_differentiated_keratinocytes

Genes (285): ABCF2, ACADVL, ACBD3, ACOT9, ACP1, ACSL3, ACSS2, ACTR1B, ACTR3B, ADSS2, AFDN, AGL, AKR7A2, ALDH3A2, ALDH9A1, ALOX15B, ANXA7, AP2M1, API5, ARPC1B, ARPC5, ARPC5L, ASNS, ASS1, ATG3, ATG7, ATP6V1B1, ATP6V1C1, ATP6V1H, ATXN2L, BPNT1, BZW2, C1QBP, CALU, CAMK2D, CAPRIN1, CARD18, CDC42, CDK11B, CDV3, CIAPIN1, CMAS, COPE, COPS3, COPS4, COPZ1, CORO1B, CPA4, CRKL, CRMP1, CROCC, CSDE1, CSRP1, CTSC, CTSV, CUL2, CUL3, CUL4A, CUL4B, CYB5R2, CYCS, CYRIB, DBN1, DEK, DENR, DES, DFFA, DHCR24, DIAPH1, DLAT, DLGAP4, DNAJB11, DNM3, DNPEP, DYNC1LI2, EHD2, EIF1B, EIF3M, EIF4B, ELOVL1, EML2, EML4, ENDOD1, EPS8L1, ERAP1, ERP44, ESD, ETFA, FAM120A, FBXO2, FKBP5, FUS, GALK1, GET3, GGH, GIPC1, GLS, GNB1, GNPDA1, GNS, GOLGA2, GRHPR, GSDME, GSS, GTF2F1, HARS2, HBA2, HDAC2, HLA-C, HMGA1, HMOX1, HMOX2, HNRNPH2, HP1BP3, HPRT1, HSPBP1, IARS2, IDH2, IPO4, IST1, KLC1, KPNA4, KRT23, KYAT3, LAMP1, LAP3, LCE1B, LCE2A, LCE2B, LCE2C, LCE2D, LCE3A, LCE3D, LCE4A, LDHAL6A, LDHC, LRRC59, LRRFIP2, LUC7L, LUC7L2, MAP2, MAP2K1, MAP2K2, MAP2K3, MAPK1, MAPK3, MAT2A, MAT2B, MICALL1, MPST, MRE11, MTAP, MVK, MYOF, NAA16, NAA25, NAE1, NANS, NAP1L4, NAPA, NAPRT, NASP, NDRG2, NDUFS1, NHERF1, NHSL2, NIT2, NLN, NRDC, NSDHL, NUCKS1, NUP205, NUP93, OAT, OSBP, OSTF1, PABPN1, PAFAH1B3, PAK1, PAWR, PBDC1, PDCD10, PDCD4, PDHA1, PDXK, PFKFB2, PGLS, PGRMC2, PKLR, PLA2G4B, PLAA, PLCB3, PLCD1, POR, PPA2, PPME1, PPP1CC, PPP3CA, PPP4R1, PRKAR2A, PRMT8, PRPSAP2, PSAP, PSMA8, PSMD12, PSMD5, PSMD9, PTBP3, PTPA, RAB3GAP1, RAB3GAP2, RAB5B, RABGAP1, RALY, RAP1GDS1, RBP1, RO60, ROCK1, RPLP1, RPRD1B, S100A2, S100A7, SAE1, SCEL, SCFD1, SCRN1, SEC61B, SEPTIN6, SERPINB12, SERPINB13, SERPINB6, SERPINH1, SETX, SH3GL1, SH3GLB2, SH3PXD2A, SH3PXD2B, SLC7A5, SMARCC2, SMS, SNX5, SNX6, SQOR, SQSTM1, SRP54, SRSF2, SSRP1, STAT1, STK10, STK24, STK26, STRN, STT3A, SUCLA2, SUCLG1, SUCLG2, SYPL1, TARDBP, TAX1BP3, TBCA, TCERG1, TKFC, TLN2, TMEM43, TPP2, UBA3, UBAP2L, UBE2V2, UBE2Z, UBQLN1, UBQLN2, UBXN1, UFD1, UQCRC1, UQCRC2, UROD, USP10, WDR44, WDR77, XDH, XPNPEP1, XPO7, YKT6, ZC3H18, ZRANB2
Column: 41419_2026_9192_MOESM16_ESM.xlsx-Sheet1-Unnamed_1

Paper: PMC13550425
